Gene lists read by software from the paper's tables and supplementary files (Rummagene). Names were converted to human gene symbols, whatever the organism studied; row order is not kept.

Genes (6): EIF4EBP1, EIF4G1, LRRK2, PINK1, PRKN, SNCA
Column: ijms-25-02393.nxml-Table_1-Gene

Paper: PMC10888601
